Paper: PMC12808586
Gene lists read by software from the paper's tables and supplementary files (Rummagene). Names were converted to human gene symbols, whatever the organism studied; row order is not kept.

Column: mmc3.docx-0-Gene
Genes (11): ANKRD28, VPS11, AAAS, NUP62, KCNMA1, GRIA3, PDGFRB, UNC80, TH, UNC13A, CLCN2
